Gene lists read by software from the paper's tables and supplementary files (Rummagene). Names were converted to human gene symbols, whatever the organism studied; row order is not kept.

Genes (522): DAP3 HHIPL1 IRAG1 KDM1B SLC50A1 PHIP ZC3HC1 IQCH KRTCAP2 MUC1 ENGASE CLEC2L ADAT1 BNIP1 RIOK3 MROH9 JTB EPS15 SPPL3 SYT11 FES RNF10 HP GBX1 LDHD TBC1D7 TYW5 EVL SH3PXD2B BCAR1 GUF1 FMO3 CDKN2C ITGB5 INPP5B WNT3 DNALI1 RAB20 HDGFL1 HNF1A ARL17B SWAP70 SRR RPL17-C18orf32 PKLR SMAD7 FAM177B CTRB1 ZEB2 ZNF775 ANKRD22 CRYGN SCYL3 HIC1 MAIP1 OASL SLC44A2 LIPN CCNK METTL16 ABI2 SVIL C21orf140 DRC11L SYCE1L TDRD10 RNF11 CABP1 YRDC AQP10 GNLY SLC4A2 SMG6 PRMT9 RNF34 CDC27 EML1 GIMAP1 KANK2 CAV1 NPAS3 ZNRF1 DCST1 ING1 SLC35D4 BLM BZW1 MAT2A ACADS FGF5 BOD1 USP16 PARP12 SMIM34 TSPAN33 CARM1 CPA5 RPRML FYB2 TTC39A CHST5 ELMOD3 IFIT2 MLEC SLC27A6 AGAP3 NPC1 BIRC5 SLC39A1 ELOF1 ZFP1 PRC1 CH25H RWDD2B KCNN3 RPL17 ACTA2 SOCS3 AOC1 SPC24 LTN1 DENND5A PRL SLC37A3 WDR81 QTRT1 AOX1 POLR1A AIDA CPA4 NTMT2 CLK1 ITGB3 PCGF6 BMPR2 ELAVL3 ATP6V0E1 RMC1 WNT9B C18orf32 AOPEP MEST GBA1 GABARAPL2 LIPM SSMEM1 WDR86 TPM3 CPA2 MAN2A2 RSPO1 ANKRD10 TMEM170A TXNDC12 KCNH2 RAB13 THBS3 AACS NRF1 FDPS WDR12 PLPPR2 ZNF292 C2orf69 PANK1 GIMAP2 CALHM3 EPHA10 UBE2H UTP11 DPH1 RAB19 SMARCA4 FBN2 AKIRIN2 NUB1 S1PR5 MAP3K8 C8A YIPF2 MTX1 COL17A1 AIRIM DNAH17 ANKRD29 HAX1 RNF144B BACH1 MUC13 STC2 CAPG CREB3L4 OSBPL9 NOS3 SMAD3 SNX14 TIMM29 LRRC37A2 TSR1 COQ5 SH2D6 EFNA4 NBEAL1 PRKAA2 TMEM205 ZNF143 HEMK2 KLRG2 CCDC85C LIPA TERF2IP CFAP299 MON1B CEP295NL EFCAB13 ST7 CPA1 PGS1 CLIC6 CCDC159 CTRB2 NEURL1B BRI3BP SCARB1 ABCF2 SCAMP3 CYTH1 KCNE2 SLC12A8 FBP1 CCT8 SLC16A12 KCTD18 CPHXL SLC71A2 MBOAT1 ARHGEF7 C12orf43 NUP210L CRTC3 GJB7 C1QTNF1 CALHM1 PRKCSH KIFAP3 TES UNC45A DEK ASB10 NAXD ENTREP3 FAF1 VAMP5 RPL26L1 GIMAP1-GIMAP5 AAGAB IFIT1 TGOLN2 ANAPC5 ILF3 KIF20B TMEM176A FURIN RPS27 LAMA3 UMPS PMVK SMAD6 COL4A2 SWSAP1 NUTM2F SHE VAMP8 GIMAP5 ICA1L C6orf163 MTPAP EPOR ANGPTL8 SFR1 RARS2 KLHDC10 ZBTB7B TFEC H2BK1 PRDM8 HEG1 SBF2 SERPINF2 LDLR DUXB PYGO2 NT5C2 CHST6 RFLNA GNPDA2 RPA1 MANEAL CDH13 JCAD SLC12A2 DOCK6 NHLRC1 DHX37 GORAB SF3A3 CAPZA2 KDM7A CFDP1 SLK IQGAP1 AKIP1 MIA3 POU3F1 FBP2 TMEM132B CRTC2 WASHC5 ATP5MK GRIK1 P2RX7 GIMAP8 KARS1 ATG9B GNL2 SH3PXD2A HMGN3 TMEM209 BORCS7 C15orf61 REPIN1 RPEL1 ICAM1 TAF5 ARL17A GGCX TBKBP1 RNF181 IFIT1B CANT1 BCL11B UNC119B RGL3 UBAP2L TBXAS1 POP5 ARHGAP10 UBE2Q1 DISP1 GIMAP7 HHIPL2 ARHGAP5 COL4A1 TMEM231 CHRNB2 AKAP6 CNN1 GIMAP4 TSPAN16 ZNF169 EFNA3 LRRC37A SQLE USP39 RAB3D FASTK NEURL1 TMUB1 PTCD3 SERPINF1 OVCA2 PLPP3 IPO7 ZNF627 IL6R SHC1 KIF13A NCOR2 PBXIP1 CARF P2RX4 CREBRF FHL3 CYP20A1 PHACTR1 CFAP141 KCNE1 PDCD11 CHPF2 DCST2 C2orf68 SV2B TMED1 MKRN1 TMEM176B HIPK2 TLCD2 ERGIC1 CLK2 MTF1 PAFAH1B1 ADM NUP153 CAMKK2 UBC C1orf122 ANTXR2 STN1 FTCDNL1 ADAM15 ZNF148 TPMT IFIT3 RCAN1 ECSIT RUSC1 GDPGP1 GIMAP6 CABLES1 SMYD4 ODAD3 SETD3 ACP5 QTMAN TCF7L1 NSMCE2 RETSAT DENND4B SELL SNIP1 ATP8B2 TRIM46 HCN3 TMEM150A OSBPL11 MAP2K5 C19orf38 CGA FAS CDCA8 SLC35A1 ST3GAL5 DUSP1 NKX2-5 RBM19 LGALS3BP MEAF6 ZFHX3 SIRT5 SGSM2 ZC3H12A METTL18 GOSR2 EDNRA ATP5PO SELE CYP46A1 FAM117B ASIC3 NGRN IRAK1BP1 CKS1B WEE1 VPS33B CTIF MNT FGF18 ADAR TIMP2 INA C8B C1orf185 WDR59 CFAP206 CARS2 DPM3 RTN4RL1 MYL4 TTC39C TBX5 LENEP ATOH8 ABCB8 TBX3 BROX NSF CAV2 CEP41 PRRX1 SMIM8 TMEM235 HDDC3 TMEM184C IFIT5 ZNF653 RCCD1 FLAD1 TRIB1 TAF1A SFTPB STAMBPL1 USP36 MRPS6 ZNF774 TMEM41B SPATS2L NOP58 MAP3K7CL LTAP1 EFNA1 SLC5A3 SGO2 SMIM11 MET HTR1E CDK5 SMARCD3 ORC3 DYM CALHM2 ABCF2-H2BK1 DNM2
Column: 41525_2025_515_MOESM2_ESM.xlsx-ST14-Unnamed_3

Genes (241): FHL5 PREX1 MACC1 BMP1 SORT1 NLRC5 CDKN1A NRP1 IRS1 COL4A2 MECOM PIP4K2B CFDP1 BCL11A NME7 PTPRJ BMPR1B DOK7 DMPK BMAL1 SAP130 CDH13 SGCD C1orf122 RASGEF1B SLC15A1 LNX1 PDE3A MMP1 TMEM106B PLCG2 WIPI1 PECAM1 TRIM5 ZNF652 PRDM16 SV2A SNRPC CLCN6 PRKCE BCAS3 PIK3C2A HMGCR R3HCC1L TCF21 CAMK1D APOE NOC3L KIAA0040 MC4R LIPC SEMA5A ITIH4 LRRC25 ULK3 FER SPRY4 MAD1L1 FKBP5 MFGE8 MAP1S CBR4 FIGN CRIPTO COPRS CSNK1G3 RRBP1 CDKN2B CCNL1 GMDS FLT1 NPR3 PEX6 SLC22A3 KCNK5 MDFIC NGF GUCY1A1 LAMB2 DST MPDZ AKAP13 SRFBP1 MTHFSD SKI TAB2 CASZ1 VPS11 MAP3K1 SMARCA4 EMG1 HDGFL1 MLH3 ARHGAP15 CARF DCLRE1B CTAGE1 MRPL38 TTLL12 SVEP1 DPH1 MAP3K11 TSPAN14 CENPW PDE1A PCCB CORO6 JCAD JAG1 CCM2 NOS3 TGFB1 NSUN6 ST3GAL4 POC1B LIPA PHACTR1 FGF5 PLEKHG1 NCALD TCEA2 PINX1 ACVR2A MRAS HSF2BP TBX3 ATIC ITGA1 DAGLB CALCRL DDX59 ZEB2 IL6R LPL ARHGAP42 ANKRD55 ABCG8 SMAD7 FGD5 TNNT3 DENND4C DHX36 SCARB1 CWF19L2 PLTP JUN CFAP161 PPL GHSR PLCG1 PLPP3 HP SWAP70 MLX PCSK9 SYNE1 ZFP36L2 ARVCF SMAD3 RAB5C LMAN1 PID1 FGD6 OASL DAB2IP CCDC71L CCDC92 MAD2L1 MRPS6 HOXC4 P4HA2 GGCX SIDT2 ARHGAP26 SLK CMIP NT5C2 KLF4 EDNRA USP36 C5 DDI1 FES TCF7L2 NPIPA5 DOCK5 LIPG WNT2 HSD17B12 CHP1 MAFB IRAK1BP1 MIA3 TWIST1 ZDHHC18 UTP25 TDRKH SREBF1 ITCH ZC3HC1 BACH1 TNS1 GIGYF2 MCF2L PARP12 WT1 FDX1 HHIPL1 REST TBX20 ABO SERPINA1 KLF2 PRELID3B TENT5A GEM NAT2 COG5 SH2B3 TMEM41B GDPD5 TIMP2 TTC32 MYO9B VEGFA HTRA1 CCDC157 C1GALT1 TRIB1 ANGPTL4 GOLPH3L APOB FBN2 ZNF827 N4BP2L2 UMPS ADAMTS7 TLCD5 ARRDC5 CXCL12 CCDC158
Column: 41525_2025_515_MOESM2_ESM.xlsx-ST26-Unnamed_9

Genes (125): ZNF32 MAP3K1 OR2A2 R3HCC1L IRAK1BP1 MIA3 PITX2 ABHD17C ORC5 FGF5 BACH1 TBX3 ARHGAP26 HMBS MYH11 SMAD3 SHROOM3 GOSR2 ZFHX3 LPL CPEB4 CASZ1 ABCG5 ZSCAN31 SRR ABO MAD1L1 NOS3 TTC32 LRRC25 PHACTR1 COX7C ASXL3 TFAP2B HHIPL1 DAGLB OASL SMAD7 NCF1 SYNPO2L PLPP3 SPATS2L SCARB1 CBR4 FTO FGD6 LDLR MC4R SH2B3 CWC27 FBN2 PACRGL HDGFL1 DCLRE1B GNPDA2 UBA7 CAV1 SLC22A3 CYP2D6 CARF ADAMTS7 RAB23 NLRC5 DMRTA2 SWAP70 TRIB1 CORO6 ILRUN CMIP FES TSPAN14 CDH13 CD44 DDI1 LIPA PCSK9 CDKN2A COL4A2 CDKN1A ORC4 TCF21 JCAD SEMA5A FAM177A1 CDK6 CFAP161 BAG3 HSPB7 CACNB2 ATP5MC1 PSMD2 SH3YL1 SORT1 BCKDHA GUCY1A1 VAMP8 ARHGAP42 DHX36 GMDS STRN BCAS3 MRPS6 CHMP3 ZEB2 USP36 SPDYE5 KLHL3 TM2D1 CCDC92 APOE FHL3 CFDP1 IL6R GORAB WTAP ZC3HC1 NPC1 EDNRA NUDT5 ADAM15 NKX2-5 HSD17B12 SH3PXD2A PCCB UMPS
Column: 41525_2025_515_MOESM2_ESM.xlsx-ST27-Unnamed_9

Genes (413): PRDM6 CACNB1 SLCO1B3 PHIP SCAMP5 PDE8A HTT ANGPTL7 KRTAP5-6 ETV7 ACP2 CASZ1 LRRC37B DNAH17 COPRS INO80 SLC39A12 NWD1 PRPF6 GCHFR MECOM MRPL45 CWF19L2 MUSK UHRF1 CYP1A2 KCNJ11 SOCS7 PPCDC HAAO IFITM10 VPS18 ZFR PLEKHA7 SUZ12 NUCB2 DNAJC10 RAD51 UCKL1 PDE1A CPLX3 TRAPPC10 MSRA ARRDC5 ARL5C C1GALT1 MSANTD1 BLK TXN HAVCR1 CSTB CPNE5 RMDN3 NUDT16L1 ZNRF4 MLLT6 BMPR1B SLCO1C1 HDGFL2 NCR3LG1 OR4A47 RTF1 HMOX2 EEF2KMT PTPRJ ASCL2 PLIN4 CORT PSMB3 CYP4F11 MYDGF PRR33 TIMD4 ALKBH8 BACH1 OR4C5 NMRAL1 PINX1 ARFRP1 TNFRSF6B NEIL2 SRCIN1 C20orf204 TNIP2 ALG1 UBL7 MGRN1 C6orf89 LGALS3BP TH OXER1 PI16 PGD ARHGAP23 TXNDC8 OMG DNAJC17 PDXK KRTAP5-3 DOK7 VIP CACNB2 CDIP1 RHOT1 MED26 SLC35E1 AP1M1 C15orf62 HSH2D CDKN1A H2BC12L CYP4F2 LIME1 LMAN1L TMEM38A CYP1A1 LTK CWC25 OPRL1 BNIP5 USP36 PML KRTAP5-2 NUSAP1 NR1H3 HSF2BP OR4C3 CYP11A1 KCTD20 COL28A1 PTK6 FGD2 FDFT1 KRTAP5-1 SEC14L5 MIOS INS SLCO1B3-SLCO1B7 CEP295NL NOP14 CANT1 KNSTRN RP1L1 STMN3 TNFRSF1B SPMAP1 FBXO5 C11orf96 BRSK2 PIK3C2A GOLGA6C ACCSL SAFB DNAAF8 PPIC LSP1 NPR3 USP16 C1QTNF4 NAGPA ZFP36L2 ARID3B KLHL25 OR4S1 FBXO47 SRSF3 PPL ITGB1 LASP1NB RPP25 AKAP13 C1orf167 SMIM7 RSPH10B2 DUSP8 MYT1 GRK4 LONRF1 CCZ1B EVI2A MYBPC3 PLIN5 SRMS GRIK1 PPIL1 SPINT1 LKAAEAR1 OR4B1 MASP2 NCALD SVEP1 RRP1 CIROZ PLIN3 DFFA AGBL2 GPR179 PPP1R14D ZNF512B TSPAN32 SMIM22 CLK3 HMGN3 ZBTB46 EPOP CISD3 PIM1 PXT1 MAP3K7CL RRM2B KIF1B C16orf89 RWDD2B C9orf152 NRP1 PLOD1 STOML1 UMAD1 C1QTNF1 C19orf44 KIAA2013 RAB11FIP4 SOX18 MTCH1 TIPE1 ADRA2C CTSD RPL19 SYNE1 KLF2 HEMK2 DISP3 SUB1 SGCD FEM1A CHAC1 RAB8A TFPI PPP1R1C SAMD10 STAC2 EVI2B NSUN6 TNFRSF8 PPP1R2B ENGASE JAG1 NUP160 PNPLA1 ALKBH3 SYT8 FBXO6 MFN2 RPL23 TIMP2 RHOV EDC3 KDM4B SRM AGTRAP SNX24 FAM167A CHERP ZGPAT ANKS3 ROGDI DNAJC5 CIB3 ZNF500 ULK3 SEMA7A ZFYVE19 C11orf21 EXD1 ARL5B HSD17B12 COX5A SLC35G5 FBXO2 KRTAP5-5 SLC39A13 PRKAR2B XKR6 RGS19 ITPRID2 TPM4 HELZ2 SOCS3 EPS15L1 CCDC71L SAFB2 PIK3CG SLC2A4RG TNNI2 DLL4 OR10H4 MGA OR4X1 RPA3 TCEA2 IGF2 CENPS MYCT1 MIIP CYTH1 DRAXIN TNNT3 THADA PRSS51 LTN1 FNDC11 NDUFAF1 RGS12 FAM32A CLCN6 MOB2 CALR3 HGFAC TPD52L2 TCF7L2 OR4X2 PRMT2IP SIK1 FAM219B HBP1 CSK MAD2L2 MTHFR CORO7 STK38 FNBP4 TTC17 PLEKHH2 LASP1 SOX6 VPS13D UTP6 CALCRL NPPA LRPAP1 INS-IGF2 OIP5 SEMA6B IRAK1BP1 C16orf96 C11orf58 NPPB GLCCI1 C8orf74 DDB2 U2AF1 TICAM1 ABHD16B PEX14 PTPRS LRG1 KRTAP5-4 GOLGA6D FBXO44 DNAJA3 VASN SCAMP2 EXOSC10 MTMR9 NAMPT API5 TYRO3 AGPAT3 GARIN3 CCT8 SNX2 CEP120 ITPKA PDE3A DPP9 CSNK1G3 CRYAA RPAP1 ACCS UBALD1 MADD GUCY1A2 PCGF2 CORO7-PAM16 TARDBP GRHL2 SEPTIN12 UBN1 PCMTD2 RBFOX1 MPI MED7 SOX7 GMEB2 PLXDC1 HAVCR2 CELF1 RTEL1 MRPL23 PGS1 ITK UNC5C CENPS-CORT CHP1 NPBWR2 GLYR1 ELMOD1 RPS13 PRSS55 PIP4K2B BRPF3 RAB44 RRP1B
Column: 41525_2025_515_MOESM2_ESM.xlsx-ST28-Unnamed_2; 41525_2025_515_MOESM2_ESM.xlsx-ST28-Unnamed_3

Genes (1056): EML1 SF3A3 DENND5A RILPL1 TMEM59L DMAC2 IREB2 SPDEF DUXB IFIT5 RRP7A HPS1 FYB2 MAN2A2 TMEM184A TREH NDUFA12 RHOA AMIGO3 H3C12 RETSAT CAMKV QTMAN GNAI3 INTS10 CYP2B6 CEP20 ZNF316 AACS ZNF664 SEMA3B LENEP EIF3B IP6K1 WRNIP1 GSTM3 CTRB2 DENND4B C19orf38 SGK1 PPP2R3A KLHDC10 MESD ACADS TFAP2B GIP ST3GAL5 HTR3D KLC3 CALHM2 TDO2 GIMAP6 RNF10 ARHGAP42 POLR3A ICAM1 SHISA8 BLOC1S3 SEPTIN11 ATP6V0A2 CYB561D1 WDR6 ZSCAN16 GBX1 TCP11 WDR86 CEACAM3 RAB23 RSPO1 GIMAP1-GIMAP5 IL6R PPM1B RUSC1 PANK1 DAP3 HAX1 ING1 PYGO2 TSPAN14 SHC1 MYL4 MTF1 NUDT1 HOMER3 TNFRSF13C TTC22 SNU13 YIPF2 ABHD17C MCAM AMPD2 NUDT5 NR3C1 FGF5 MORF4L1 CHRD COMP NFAM1 LSM4 PRIM2 KDELR2 CPD OR2B8 OR2B2 TMEM231 IQCH CORT CABP1 HINFP RSPRY1 PLLP TMEM132B GABARAPL2 ASIC3 DCST2 ADAM15 ANAPC5 TMUB1 TMED2 PMS2 MAST3 ZNF391 RPEL1 LDHD SEPTIN3 DOCK6 COQ5 MORN4 CLASRP BCL11B SV2B FURIN PHLDB1 P4HTM PKLR SLC4A2 KLHDC8B CRYGN CYTH3 TMEM205 SFRP5 ACVR2A UNC45A KCTD18 CHPF2 THY1 DDI1 TCTA OR2B6 PCSK9 CCDC134 NUP210L SUGP2 PVR GPSM2 GAN ZNF229 MRM2 PLPP3 CIMAP2 ZNF296 DNAH10 ACAT2 CEP41 NUP93 PRAC1 FHL3 MSTO1 ADM TMEM170A ZC3H12A SNIP1 TARDBP SCARB2 QTRT1 USP39 TAF1A IPO7 PACSIN1 ELOF1 MT1B ANGPTL7 SVIL BLM JTB CYP2F1 CPNE2 MAGI3 SLC38A3 FES AAGAB CXCL9 BCAR1 DFFA INA BCL9L SEC61A2 SPPL3 ISYNA1 COQ9 BCL3 HEG1 KIF20B C1GALT1C1L RABAC1 TP53I13 DNALI1 APOC1 GNAT2 ELL GTF2H3 AVPI1 CDC123 ECE2 TYW5 LIPM MAPKAPK3 SLC39A1 BLTP3A DDX60L H2AX BOD1 TMEM254 PGR IFIT3 MEST PPP1R37 ATP5PO CCZ1B DMRTC2 KARS1 B3GNT8 BSND SCAMP3 ABI2 TMEM41B ABCF3 SSBP4 BCKDHA HCN3 ICA1L IL12RB1 ELAVL3 CTIF ANKRD34C ATP8B2 SEMA5A PRAC2 C2orf68 GRIK1 MAP9 SLC18A1 MTX1 KLHL26 SLC12A8 C5orf47 RAC1 EGLN2 ADAMTS7 GPX6 ABI3 PRMT9 AGAP3 CASZ1 FASTK FAS ILF3 LRPPRC HOXB9 METAP2 ARL17B NLRX1 APOE KANK2 PYROXD2 ECHDC3 UPF1 MSL2 CWC27 HIPK1 PDE4C CIAPIN1 ZEB2 SHKBP1 CMIP PSRC1 CREBRF SLC37A4 SEMA3F CSDC2 UBE2H PLCG2 TMC3 GIMAP7 CCDC97 RGS7BP C18orf32 PTCD3 NECTIN2 SLC44A2 KCNH2 ZFP1 TLNRD1 GEMIN7 CALCOCO2 TOMM40 SH3PXD2A HMHB1 CEACAM20 ARIH2 STAG1 CH25H DCLRE1B ALG3 TMEM209 PGBD1 ZSCAN31 MMADHC NCK1 MEAF6 ZNF485 POLR1G UBE2Q1 MUC13 ARL17A MT1X IFIT1B FDPS ZKSCAN4 RCCD1 ABHD15 ATG9B EXOSC5 TAGAP BUD13 SETD9 CDCA8 USP44 RBM5 CTRB1 PCGF6 CENPS ATP6V0E1 MBD5 AMT TDRD10 POLR2H ADAR MAGEF1 EIF2AK1 LTAP1 NDE1 CSGALNACT1 MIA3 SLC3A1 GMPPB ACOT11 ARHGAP26 TCTN2 CDH13 WBP2NL AP4B1 BBS2 GOLGA7B CFDP1 LSMEM2 SMIM45 MPV17L ZSCAN12 PHETA2 ABCG4 TTLL6 SIRT5 ZMIZ1 CHRNA3 RELB ZKSCAN8 SERTAD3 SOWAHB SFTPB GCSH RWDD2B CENPS-CORT PSME3IP1 EEF1AKMT4 TCF7L1 CHRNA5 VPS33B CPA4 GPR149 CCNK MYLK4 SLC50A1 FLAD1 HNF1A HOXB13 CLPTM1 JCAD INTS15 ORC4 CFAP276 PROSER2 HYAL3 PSMD2 C8A CTXND1 TBX2 PTPN22 MPV17L2 KRTCAP2 ZSCAN9 HHIPL2 COL17A1 CHST5 SMAD6 SELL CPA5 SNRPA TAF13 LOXL4 WNT9B CKM RASGRF1 EPC2 PPIF MAP2K5 ASB10 CRTAC1 PPP1R13L ZNF775 BCL2L15 BCAS3 CTSO TFAP2D C2orf69 PKD1L2 UBAP2L SMIM11 CLCC1 CYP20A1 AMIGO1 GORAB MON1A PCCB KMT2A ENTREP3 MT1E CX3CL1 CARS2 STARD5 ABCG5 SMARCD3 LPL SLC16A12 XRCC6 TMEM61 GUCY1B1 GNGT2 ATOH8 FAM131A SBF2 CEACAM21 GIMAP8 NT5C2 TMED3 IL16 H1-5 MAIP1 CMC2 BSN DNM2 IGSF23 GRID2IP ZNF148 DDX49 SMAD3 PEX14 RPS27 DPM3 ZSCAN23 HOXB5 DDX60 MT3 YRDC PARS2 ZKSCAN3 AIDA H2BC17 TMEM184C FAM177B FGF1 STAMBPL1 C12orf43 SHROOM3 GMDS BACH1 MARF1 ZNF180 FAM47E AP2M1 MYH11 CCL17 CAPG CYP46A1 DHX36 RPS19 USP42 CBR4 DCST1 MET CARM1 PRKCSH ANKRD22 TSPAN16 EIF2B1 FAM117B PHTF1 C21orf140 DISP1 NSG2 ANKRD61 ELMOD3 PLEKHH2 KIF5C CLK2 BROX ANKS1A ZNF32 HYKK TMEM176A TRIM46 H2BK1 ZNRF1 SHISAL2B SLC12A2 CPHXL ZFYVE27 EIF4G1 MED29 IFI30 BCAM TCF20 MATN3 AQP10 APEH DHX37 DYDC1 SWAP70 SPC24 ABCG8 HOXB6 IFIT2 ZNF12 HOXB8 ATP5MK MT1F SH2D6 MUC1 CTSH PRKAA2 TCP1 CORO6 SPATS2L MIER3 GDF15 WDR47 NOS3 ACTA2 CXCR5 CEACAM19 H4C13 MTPAP H2AC17 CRTC1 TRAPPC4 WDR12 FOXQ1 CYP2S1 SGO2 SMIM34 ERICH4 FMO3 CYP2D6 SCARB1 SMAD7 CNN1 GIMAP2 RBM6 UBE2Z HERPUD1 MAS1 TIMM29 THBS3 CARF MEI1 CEACAM16 PI4K2A SMIM29 LRRC37A2 SLC25A29 ATXN7L2 RNF181 APOC2 NUB1 BAG2 PSMG3 SNF8 MT2A VPS11 KCNE1 PNLDC1 IFIT1 ECSIT INTS1 NBEAL1 CCDC85C AXL CAV1 ABCF2 MRPL18 B9D2 RPL26L1 PSMA5 UNC119B ABCB8 SLC2A12 FOXC1 SLC12A3 HHIPL1 CEACAM5 ABCC5 CBLC AKIP1 CAMK2N2 CKS1B DYNC2LI1 TTC36 GLG1 SDC1 CRTC2 CPHXL2 ZNF165 GSTM5 C8B CAMKK2 NDUFA6 WTAP DHTKD1 HOXB4 EXOC3L2 PDGFD ERGIC1 KCNE2 VAMP8 CRTC3 NUDT3 JUND PAF1 PBXIP1 CRLF1 COPE TFEC LIPA NEURL1 SLC5A3 AOX1 ADAMTS6 BNIP1 TBKBP1 CFAP299 MST1R ZNF451 RAB4B GNLY NKPD1 CDK5 EPHA10 NSMCE2 RFWD3 CEACAM6 CPEB4 EEF1AKMT4-ECE2 ZNF572 GSTM4 C15orf61 CFAP141 H4C12 CENATAC MAD1L1 ASIC5 CIROZ NSF HOXB7 P2RX7 GPX5 FAM47E-STBD1 STN1 EPOR FAM220A ELFN1 L3MBTL2 PGPEP1 CERS1 TAOK1 ATP6V1B2 SWSAP1 RCAN1 NOMO3 FOXR1 ANKRD55 B4GALNT2 RAPH1 NAXD ITGB3 LDLR ZSCAN26 MAFK CAMK1D USP4 PRXL2A IGF2BP1 SNRPC PSMA4 ILRUN PIK3R2 SFTPD ACTMAP DESI1 AOC1 TES DAG1 NAA80 BRI3BP CYP2A13 PLAC9 NACA2 SFR1 STC2 ANTXR2 PRRX1 DST GBA1 ANXA11 BMERB1 SLC6A4 TEF LTN1 GUCY1A1 TTC4 OLFML3 CALHM3 INKA1 IQCN BCO1 UPK2 FOXF2 KCNN3 REPIN1 HOXB2 MROH9 BLMH REX1BD ELAPOR1 S1PR5 GSTM2 SHE UBA52 CXCL12 ABCC6 GNAT1 RNF26 BMPR2 HOXB3 H2AC16 SLK MLKL TGOLN2 DRC11L R3HCC1L CAPZA2 TAF11 ZNF143 LRRC37A EXOSC10 VEZT TMCC3 IRAG1 EFNA3 CDHR4 LRRC25 SCAND3 MARVELD1 KXD1 ST7 GGCX SORT1 ABCF2-H2BK1 ANKRD13B CYP2A7 SSMEM1 IL20RB SNX8 BEND6 HEMK2 NUP54 SH2D4B CEACAM7 MT4 TERF2IP EFCAB13 ATMIN PDCD11 MAP3K7CL MLEC CCDC159 IL17F OSBPL11 SNX4 TMEM91 GDF1 UTP11 TRAPPC6A ITGB5 NKX2-5 USP16 EVL PLPPR2 RSBN1 MAT2A GIMAP4 PRC1 TGFB1 POU3F1 RNF34 HMGA1 RAB13 TCF21 MT1A TPM3 HEMK1 MASP2 GIMAP5 USP2 CDC27 AIMP2 ATP5MC1 MRPS6 CFAP161 MAP3K1 RAB20 ARHGAP10 SMIM10L3 SERHL2 ODAD3 LAPTM4A GPR61 DYDC2 MFRP EFCAB5 WEE1 LZTS1 TMEM150A EFNA4 PGD GIT1 CEMIP CEACAM4 SRM TAF5 NPIPA5 C2CD2L TRIM27 ZDHHC4 FNDC1 SMARCA4 MAT1A DHCR24 GPX1 RPS10 WDR59 PHB1 FGD6 LIPN CELSR2 GOSR1 SARS1 SREK1IP1 DVL3 TBPL1 DDX55 RSPH10B2 RPS10-NUDT3 ZNF627 VAMP5 POP5 CXCL10 COL4A1 INPP5B CETP RGL3 SYCE1L ARL2BP ACP5 HDDC3 SYPL2 EPHB3 MAP3K8 RSPH3 HTR3C ARRDC2 SLC27A6 NLRC5 SMDT1 ADAT1 SLC35G2 CHST6 CPA2 APOC4 TMEM72 C16orf46 CREB3L4 NAAA CHRNB2 EIF2B5 TRAIP C1QTNF5 CCZ1 UBA7 DUSP1 SREBF2 CLCN2 CCDC158 WASHC5 PMM1 PHACTR1 THADA VWA5B2 ZNF853 EPS8L3 OSR1 MICALL2 RPL17-C18orf32 ANGPTL8 CCL22 STBD1 FANCE DDX6 KIF1B EDNRA WDR35 SYT11 PSMD7 MON1B RSPH10B ZNF653 H3C11 HMBS DYM MT1M ZBTB7B MT1G HTR3E GNAI2 DPAGT1 GPBP1 CPA1 RPS25 MST1 IFRD2 ARNT2 AKNAD1 GIMAP1 ARHGEF26 CXCL11 PALLD FTCDNL1 CAV2 CCDC92 SETD3 RAB3D SQLE USP24 TMED1 GNL2 HNRNPUL1 TBX4 CENPM LYPD4 NAGA CBL WNT3 UPF2 CCT8 H2AC15 RNF139 SSH2 THPO OASL RPL17 FKBP8 PHOSPHO1 FAM151A NKAPL ZNF239 RPS24 GSTM1 ERCC2 TRIB1 CENPN FBN2 CLIC6 NHERF4 DRC12 ART3 GOSR2 NRF1 RNF123 MT1H TMEM167B CALHM1 TMEM176B DAGLB MANEAL PARL COL4A2 EFNA1 KIAA1586 NGFR C1orf122 RAB3A P2RX4 TAS2R1 MROH7 BZW1 UMPS MAP6D1 PRDM8 MYBPHL NCOR2 ZC3HC1 POLR1A ABCC1 HYOU1 RPRML CHRNB4 NR2C1 MARK4 CLK1 NSRP1 PMVK H2BC15 ZNF652 UBC AIRIM NICN1 TTC32
Column: 41525_2025_515_MOESM2_ESM.xlsx-ST29-Unnamed_2

Genes (1060): RASGRF1 GPX6 TMEM59L TMEM132B IL17F CAMKK2 HYKK TEF GOSR1 PRXL2A MAP2K5 FAM117B DYDC2 EPHA10 ANKRD13B FAS WNT3 KARS1 APOE CYP2F1 DNM2 GNAI3 CYB561D1 H1-5 PAF1 ARHGAP26 RSPH10B DCLRE1B H2BK1 MFRP CEACAM3 HTR3E RELB ALG3 ARNT2 IPO7 GIMAP4 LYPD4 FES CFAP161 WDR12 HMBS SNX8 ATP6V0E1 USP16 EFNA4 MAFK ELFN1 KCNE1 SNRPC CETP YRDC P2RX7 WDR86 MIA3 CCZ1 RPS10-NUDT3 MROH7 SNRPA CHRNA5 RPS10 MARVELD1 DDI1 PVR INA EGLN2 ZMIZ1 H4C13 STC2 H3C12 SLC38A3 CYP2B6 DAG1 OLFML3 MASP2 DCST2 PSRC1 ADAT1 CERS1 PI4K2A ART3 ZNF572 MT1B CYP2D6 SLC44A2 CHRD P4HTM TSPAN14 PRAC2 COL17A1 PCGF6 GIT1 HOXB4 CLIC6 CCDC159 CSDC2 TFAP2D GORAB GNAT1 DAGLB MED29 CEACAM21 HOXB2 SHISAL2B INTS1 BSN CAV1 CTXND1 PRKAA2 CSGALNACT1 C1QTNF5 TMEM205 GDF15 HOXB9 CFDP1 TAF11 TAOK1 GAN S1PR5 C2CD2L KMT2A NGFR ZSCAN12 HOXB3 C12orf43 PARL C16orf46 GABARAPL2 L3MBTL2 CTRB2 PNLDC1 NDE1 SERHL2 CPD ZNF316 TAF1A ATOH8 UNC119B CDK5 PGPEP1 WASHC5 FAM47E-STBD1 ATP6V0A2 SNF8 EXOSC5 RCCD1 GPX5 COPE USP4 NAAA ZNRF1 SYT11 DUXB ZNF239 ZNF653 CLCN2 USP39 TRIM46 INPP5B USP2 HCN3 TMEM41B CYP2S1 RSPH3 ADAR EFCAB5 DNAH10 IP6K1 TCP11 H2AX LIPN POLR3A PTCD3 ABHD15 REX1BD SH2D6 CMIP HOXB13 PPP1R13L NUP93 MST1 TBX2 CIROZ PRC1 CENPM DHX37 VPS11 ATP5MC1 H4C12 ABCF2 MAP9 PDCD11 TMEM176B CPA2 PPIF MMADHC FAM151A SORT1 GIMAP1-GIMAP5 ZNF391 NSMCE2 UNC45A PRAC1 ABCC1 MON1A RBM5 SLK ODAD3 BEND6 ANKS1A ATP5MK CLK2 RAPH1 COL4A1 TMEM170A CRLF1 CRYGN FAM47E RRP7A MYBPHL SMIM11 PKLR ANKRD55 IL16 EXOC3L2 CLPTM1 RUSC1 NUP54 SREBF2 SLC12A3 CRTC2 SLC4A2 TTC22 GNGT2 ILRUN C8B SEMA3B MSL2 LRRC37A MORN4 DYDC1 IFIT1 NUDT5 PROSER2 H3C11 ZKSCAN4 CXCL9 CLK1 TRAIP ARHGAP42 DDX60 PALLD TAF13 STBD1 SMAD3 ING1 SF3A3 LDLR PLLP ARL17A DAP3 FTCDNL1 MAD1L1 SNIP1 CEMIP ITGB3 BCAM NEURL1 AP4B1 SLC35G2 CRTC1 ZEB2 CAMKV ARIH2 ACTA2 MARK4 MRM2 RSPO1 RAB3A UBAP2L ITGB5 PEX14 NSF FOXQ1 MTX1 CEACAM16 PGBD1 CHST5 BCAS3 CTRB1 GSTM2 DRC12 GUCY1A1 FOXR1 SREK1IP1 PRMT9 TES KCNN3 LSM4 CORO6 RSPRY1 HAX1 HOXB6 WEE1 KIAA1586 PSMD2 CEACAM19 MLKL EFNA1 GOSR2 CALHM2 DISP1 UBE2Z FYB2 CH25H TMUB1 SWSAP1 CDCA8 PRRX1 HHIPL1 MAP6D1 MST1R HEMK2 TAGAP NFAM1 CPHXL SPPL3 C5orf47 ACADS HOMER3 TRIM27 TBKBP1 RBM6 CEACAM4 THY1 GIMAP5 WDR6 CENATAC TOMM40 CCDC92 RPEL1 LTN1 ZNF853 BCL3 CDH13 UBC CPA5 FGF5 PCCB ICAM1 CREB3L4 ZNF627 CASZ1 C21orf140 SFTPD LPL GNAI2 KLHDC8B RPS25 ADAM15 DDX49 VAMP8 MT2A CYP2A7 RGS7BP RAB4B FAM177B CPHXL2 ILF3 CPA4 RPS24 ERCC2 SARS1 DPM3 RSPH10B2 H2BC17 SPATS2L ZNF12 AP2M1 HEMK1 ICA1L KIF20B SMARCA4 NRF1 TMED3 ADAMTS6 SNU13 SSMEM1 CHRNA3 POLR1A SUGP2 ACP5 KANK2 AIMP2 ADAMTS7 POU3F1 SEMA5A NOS3 WDR59 LRRC25 CTIF ACOT11 USP24 WNT9B ZNF485 SMAD7 AOX1 ACVR2A AACS PCSK9 IRAG1 GBA1 CALHM3 GCSH QTRT1 GMDS GMPPB SMIM29 CPNE2 LENEP NAXD TRAPPC6A PARS2 USP42 ELL HOXB7 SMIM45 BLOC1S3 LOXL4 PSMA4 TMEM184A PHLDB1 MARF1 HTR3D R3HCC1L CFAP276 USP44 SNX4 MORF4L1 GIP NKPD1 NUDT3 HTR3C OR2B8 IGSF23 DPAGT1 GUCY1B1 SCAMP3 EDNRA OR2B2 BLTP3A CTSH XRCC6 PHTF1 FOXF2 SGK1 CCDC85C RCAN1 MEST DST KIF5C CTSO MAN2A2 TMEM231 NDUFA6 CXCL12 C2orf68 RGL3 C8A CCDC158 TTC36 SEPTIN11 CHRNB2 TCP1 QTMAN ABI2 C18orf32 C1GALT1C1L CYP2D7 B4GALNT2 RNF34 CAPG TMEM72 LDHD TFEC ACAT2 DHCR24 CEACAM7 BACH1 SLC39A1 SLC16A12 RETSAT ARHGAP10 MPV17L2 MT1F ELAPOR1 CCL22 CRTAC1 FKBP8 EIF2B1 METAP2 UTP11 B9D2 IFRD2 PDGFD FASTK APOC1 TMED2 CENPN CBR4 CLASRP ZDHHC4 IFIT2 PHACTR1 SFRP5 WRNIP1 FAM131A POP5 JUND THPO BMERB1 MT1H GRIK1 NPIPA5 CYTH3 ATP5PO TLNRD1 PMM1 IFIT5 DNALI1 NKX2-5 PSMG3 NUB1 MTPAP RAB20 GIMAP1 NAGA FMO3 CXCR5 SCARB1 TGOLN2 RNF26 ATMIN CBL MT1X FGD6 BSND CARM1 SYPL2 MICALL2 KLHDC10 CPA1 CCNK GTF2H3 BCL11B SLC37A4 TNFRSF13C ERICH4 SLC50A1 SLC27A6 BLMH EFCAB13 KDELR2 CHST6 HINFP MUC1 EPHB3 RWDD2B PRDM8 TGFB1 DENND5A RABAC1 ISYNA1 MAIP1 IFI30 MATN3 SH2D4B ABCB8 ABCF2-H2BK1 NUP210L CREBRF DYM LTAP1 ELMOD3 RAC1 COMP IFIT1B NLRC5 MUC13 CXCL10 EML1 ELAVL3 SVIL ZSCAN23 ZSCAN16 BLM CALCOCO2 PYGO2 CEP41 MESD GSTM5 SFTPB GPX1 YIPF2 SLC5A3 BROX ZNF664 RNF181 CYP2A13 CEACAM20 DHX36 UPF2 ZNF180 MCAM TARDBP CEACAM5 ST3GAL5 KCNE2 CCT8 INTS15 SYCE1L B3GNT8 TCTA OASL GBX1 ZNF775 DYNC2LI1 NLRX1 ARRDC2 CORT MET ERGIC1 ZNF148 RPRML IGF2BP1 GIMAP7 CCDC134 TAF5 KLC3 SRM GIMAP6 ABI3 HHIPL2 KLHL26 ECHDC3 CNN1 EPS8L3 LRRC37A2 TMEM91 ATXN7L2 MEAF6 IQCH GPSM2 TBC1D7 AKIP1 CKS1B EPOR BCO1 FLAD1 WBP2NL GGCX MT1E MYLK4 TP53I13 TMEM254 APOC4 C15orf61 PDE4C NCK1 CAPZA2 ARL17B IL6R ATP8B2 SLC18A1 MAT1A THADA BCL2L15 TRIB1 ZNF143 PIK3R2 HOXB8 FBN2 VPS33B EEF1AKMT4-ECE2 RPL17-C18orf32 CEACAM6 TTC4 DCST1 AIDA AVPI1 DMRTC2 PLPPR2 ZC3H12A SCAND3 MT4 ATP6V1B2 ZFP1 BCL9L TBPL1 SLC2A12 CYP20A1 CAV2 ECSIT SPDEF TMEM167B POLR1G GOLGA7B HMGA1 DENND4B ZSCAN9 LIPM SLC12A8 TTLL6 GNAT2 HOXB5 CWC27 EVL ECE2 MAT2A OSR1 UPF1 ZNF296 AOC1 MYH11 NSG2 SSBP4 ABCG5 APEH DVL3 GIMAP8 CPEB4 ABCF3 TCF7L1 SDC1 BZW1 NDUFA12 ZNF652 RAB13 MBD5 MAST3 MROH9 GNL2 ABCG8 ANKRD34C THBS3 GNLY AAGAB NHERF4 CHRNB4 SEC61A2 EIF2B5 SFR1 PLAC9 PYROXD2 FNDC1 SELL RNF10 LZTS1 ZFYVE27 GPR149 JTB RPL26L1 MRPS6 EXOSC10 CRTC3 SH3PXD2A LAPTM4A ABHD17C DDX55 MSTO1 MAP3K7CL EEF1AKMT4 ZC3HC1 MPV17L ARHGEF26 GSTM1 DDX6 PRIM2 RFWD3 KCNH2 NACA2 SHE KIF1B KCTD18 WDR35 ABCC6 TREH GRID2IP JCAD GPR61 PTPN22 CABP1 NSRP1 ATG9B PSMD7 DHTKD1 EPC2 PMVK ZNF229 COL4A2 GLG1 SV2B SMAD6 CCDC97 NICN1 FDPS ACTMAP SOD2 RHOA CCZ1B ZNF165 NKAPL TYW5 PRKCSH FURIN SGO2 STAG1 SLC6A4 TPM3 AIRIM EIF2AK1 IFIT3 NCOR2 IL20RB SBF2 TMEM209 CIAPIN1 KXD1 MAS1 GIMAP2 RPL17 MYL4 OR2B6 AKNAD1 HNRNPUL1 CXCL11 BUD13 CAMK1D CFAP299 GPBP1 UMPS EIF4G1 SMARCD3 PSMA5 C2orf69 STARD5 ANGPTL7 EFNA3 MTF1 MAP3K1 AQP10 SMIM34 ANKRD61 DMAC2 GEMIN7 UPK2 BCKDHA TAS2R1 CELSR2 SPC24 PHOSPHO1 NT5C2 PGR TCTN2 RILPL1 REPIN1 BMPR2 MON1B ZKSCAN3 BBS2 CEP20 COQ5 CLCC1 SHC1 PKD1L2 DRC11L IL12RB1 TDRD10 VWA5B2 MRPL18 TMEM61 TMCC3 CDC27 DOCK6 WTAP AMPD2 PBXIP1 TIMM29 STAMBPL1 RNF123 SSH2 KRTCAP2 TERF2IP CYP46A1 TMC3 TDO2 PANK1 H2AC16 AMIGO3 HDDC3 TMEM184C LRPPRC ZBTB7B RSBN1 VAMP5 ABCG4 ANXA11 COQ9 TRAPPC4 ABCC5 C19orf38 P2RX4 INKA1 HPS1 GSTM3 NOMO3 CARS2 CMC2 FHL3 PLEKHH2 PMS2 MT1A PLPP3 CX3CL1 FAM220A HEG1 CENPS SLC25A29 CCL17 ZKSCAN8 FOXC1 SCARB2 GDF1 NAA80 RPS27 SWAP70 SEMA3F ZSCAN31 SQLE UBA7 ORC4 CDHR4 SHISA8 ZNF32 RFLNA CALHM1 DUSP1 IQCN CBLC SLC12A2 OSBPL11 MANEAL ASB10 ASIC3 TBX4 MLEC MEI1 ANTXR2 GSTM4 MT1M AGAP3 DFFA STN1 CARF TFAP2B SEPTIN3 DDX60L DESI1 CFAP141 RAB3D SMIM10L3 BOD1 C1orf122 ANGPTL8 TMEM176A AMIGO1 H2AC17 HYOU1 UBE2Q1 NBEAL1 AMT BRI3BP SLC3A1 CHPF2 LSMEM2 ZNF451 APOC2 ASIC5 TCF20 BAG2 PHETA2 SOWAHB PPP2R3A BNIP1 PSME3IP1 CAMK2N2 ENTREP3 ARL2BP SETD3 H2AC15 PHB1 TMED1 HMHB1 ST7 POLR2H AXL MT3 MAGEF1 INTS10 HIPK1 ADM RNF139 BCAR1 UBE2H SHROOM3 WDR47 NR3C1 MAPKAPK3 CKM SIRT5 MT1G NR2C1 PACSIN1 TSPAN16 ZSCAN26 EIF3B TTC32 ANKRD22 IREB2 SMDT1 HNF1A ELOF1 HERPUD1 MIER3 PPM1B NECTIN2 CENPS-CORT HYAL3 MAGI3 TMEM150A ANAPC5 MAP3K8 LIPA PGD NUDT1 CIMAP2 RPS19 PLCG2 RAB23 PPP1R37 VEZT TCF21 H2BC15 CDC123 SETD9 FGF1 SERTAD3 UBA52 FANCE SHKBP1
Column: 41525_2025_515_MOESM2_ESM.xlsx-ST29-Unnamed_3

Paper: PMC12480102 (part 2 of 2)
